Paper: PMC8484910
Source: Rummagene, which extracts columns of genes from supplementary tables. Genes are given as human symbols even where the study used another organism, and not in the table's order.

Column: Data_Sheet_1.docx-0-HCT8_5-Fu_3
Caption: The top five up and downregulated circRNAs in HCT8/5-Fu cell lines are shown in **Supplementary Table 1**  Click here for additional data file
Genes (10): AUTS2 CCDC91 DMC1 GRHL2 KRIT1 MT-ATP8 NUSAP1 POLR2A RAD23B RCC1

Column: Data_Sheet_1.docx-1-HCT8_DDP_3
Caption: The top five up and downregulated circRNAs in HCT8/5-Fu cell lines are shown in **Supplementary Table 1**  Click here for additional data file
Genes (10): CCDC91 CREB1 DHTKD1 FIP1L1 FOXP1 GRHL2 LARP4B NUSAP1 PPM1D TMEM192
